Source: Rummagene, which extracts columns of genes from supplementary tables. Genes are given as human symbols even where the study used another organism, and not in the table's order.

Genes (15): ATP23 CEP63 CPN1 CPNE1 DNA2 FRK FTSJ3 GLS ITIH4 LRRC36 MPHOSPH6 RFT1 TMEM8B TSFM VPS53
Column: mmc2.xlsx-Table_S3_eQTL_Height_results-Table_S3_eQTL_lookups_for_genes_in_GWAS_regions_previously_associated_with_Height
Caption: circumference (cm) divided by hip circumference (cm). Study-specific phenotype descriptive statistics are provided in **Table S1**  Document S2. Tables S1–S15

Genes (11): BLTP3A FIGNL1 FTSJ3 INO80E KAT8 KNOP1 MAP2K5 PACRG RMC1 SPDYE5 TRIM66
Column: mmc2.xlsx-Table_S4_eQTL_BMI_results-Table_S4_eQTL_lookups_for_genes_in_GWAS_regions_previously_associated_with_BMI_with_cMAC_20
Caption: circumference (cm) divided by hip circumference (cm). Study-specific phenotype descriptive statistics are provided in **Table S1**  Document S2. Tables S1–S15

Genes (7): EEF1G HLA-C HLA-DQA2 MEGF9 SNX10 TBX15 WARS2
Column: mmc2.xlsx-Table_S5_eQTL_WHR_results-Table_S5_eQTL_lookups_for_genes_in_GWAS_regions_previously_associated_with_WHRadjBMI
Caption: circumference (cm) divided by hip circumference (cm). Study-specific phenotype descriptive statistics are provided in **Table S1**  Document S2. Tables S1–S15

Genes (183): ACAN ACP5 ADAMTS10 ADAMTS2 ADAMTSL2 AGPS ARSB ATR ATRIP B3GLCT B4GALT7 BMPR1B BRAF CA2 CDC6 CDT1 CEP152 CHD7 CHRNG CHST3 CILK1 COL10A1 COL11A1 COL11A2 COL1A1 COL1A2 COL2A1 COL9A1 COL9A2 COL9A3 COMP CPAP CRTAP CTDP1 CUL7 CYTL1 DDR2 DHCR7 DIS3L2 DYM DYNC2H1 EIF2AK3 ERCC2 ERCC3 ESCO2 ESR1 EVC EVC2 EXT1 EXT2 FAM20C FANCC FBN1 FBN2 FGF8 FGFR1 FGFR2 FGFR3 FLNB FUCA1 GALNS GDF5 GH1 GHR GHRHR GHSR GJA1 GLI2 GLI3 GNAS GNPAT GPC6 GUSB HDAC4 HES7 HESX1 HMGA2 HOXD13 HRAS HSPG2 HYAL1 IDUA IFT122 IFT80 IGF1 IGF1R IGF2 IGFALS IHH IKBKB JAG1 KCNJ2 KIFBP KRAS LBR LEMD3 LFNG LHX3 LHX4 LIFR LIG4 LMBR1 LMNA MAP2K1 MAP2K2 MATN3 MMP13 MMP2 MPLKIP MYCN NBN NF1 NFIX NIPBL NKX3-2 NOG NPPC NPR2 NSD1 OBSL1 ORC1 ORC4 ORC6 OTX2 P3H1 PAPPA2 PAPSS2 PCNT PEX7 PITX2 POU1F1 PROP1 PTCH1 PTCH2 PTH1R PTHLH PTPN11 RAB3GAP1 RAB3GAP2 RAF1 RAI1 RBBP8 RECQL4 RNF135 RPL11 RPL35A RPL5 RPS17 RPS19 RPS24 RPS7 RUNX2 SBDS SDHA SECISBP2 SEMA3E SERPINH1 SHH SHOX2 SIL1 SLC26A2 SLC29A3 SLC35C1 SLC35D1 SLC39A13 SMARCAL1 SMC3 SOS1 SOX2 SOX9 SPART STAT5B TBX15 TNFRSF11B TRIM37 TRIP11 TRPS1 TRPV4 TWIST1 WDR35 WNT3 WNT7A ZBTB16
Column: mmc2.xlsx-Table_S6_Monogenic_Stature-Table_S6_Genes_linked_to_monogenic_and_syndromic_stature
Caption: circumference (cm) divided by hip circumference (cm). Study-specific phenotype descriptive statistics are provided in **Table S1**  Document S2. Tables S1–S15

Genes (35): ALMS1 ARL6 BBS1 BBS10 BBS12 BBS2 BBS4 BBS5 BBS7 BBS9 BDNF CEP19 CEP290 KSR2 LEP LEPR LZTFL1 MC4R MKKS MKS1 NTRK2 PCSK1 POMC PRKAR1A RAB23 RAI1 SDCCAG8 SH2B1 SIM1 TBX3 TRIM32 TTC8 VPS13B WDPCP WNT10B
Column: mmc2.xlsx-Table_S7_Monogenic_Obesity-Table_S7_Genes_linked_to_monogenic_and_syndromic_obesity
Caption: circumference (cm) divided by hip circumference (cm). Study-specific phenotype descriptive statistics are provided in **Table S1**  Document S2. Tables S1–S15

Genes (52): ABCC8 AGPAT2 AKT2 ALMS1 BLK BSCL2 CAV1 CAVIN1 CEL CIDEC CISD2 EIF2AK3 GATA4 GATA6 GCK GLIS3 GLUD1 HADH HNF1B HNF4A INS INSR KCNJ11 KLF11 LMNA MNX1 NEUROD1 NEUROG3 NKX2-2 PAX4 PAX6 PCBD1 PDX1 PIK3CA PIK3R1 PLAGL1 PLIN1 POLD1 PPARG PPP1R3A PTEN PTF1A RFX6 SLC16A1 SLC19A2 SLC2A2 TBC1D4 UCP2 WFS1 WRN ZFP57 ZMPSTE24
Column: mmc2.xlsx-TableS8_Monogenic_insulin_lipid-Table_S8_Genes_associated_with_monogenic_or_syndromic_insulin_resisitance_and_or_lipodystrophy
Caption: circumference (cm) divided by hip circumference (cm). Study-specific phenotype descriptive statistics are provided in **Table S1**  Document S2. Tables S1–S15

Genes (15): ACAN ADAMTS10 COL11A2 COL2A1 CYTL1 EXT1 FGFR3 GJA1 GLI3 NPR2 ORC4 PEX7 RNF135 SDHA TNFRSF11B
Column: mmc2.xlsx-Table_S10_SNV_Height_monogenic-Table_S10_Single-variant_association_results_for_SNVs_with_p_0_05_in_monogenic_or_syndromic_stature_genes_with_p_0_05_in_our_genebased_results
Caption: circumference (cm) divided by hip circumference (cm). Study-specific phenotype descriptive statistics are provided in **Table S1**  Document S2. Tables S1–S15

Paper: PMC9772568
